Paper: PMC2194731
Source: Rummagene, which extracts columns of genes from supplementary tables. Genes are given as human symbols even where the study used another organism, and not in the table's order.

Column: 1471-2156-8-78-S2.xls-human_tissue-gene_symbol
Caption: Our second analysis identified exons which were spliced in a tumor-specific way. We found **2**  Additional File 2All tissue and tumor specificities. Excel file giving all tissue and tumor-specific TE-containing exons from the human and the mouse genome. There are 4 sheets, one for human tissue-specific TE-containing exons, one for human tumor-specific TE-containing exons, one for mouse tissue-specific TE-containing exons and the last for mouse tumor-specific TE-containing TE-containing exons  Click here for file
Genes (31): AMY1B, AP3M1, AURKA, CANT1, CHRM3, DCLRE1C, ELMO2, FAHD1, FOXM1, IFT20, MANBAL, MRM2, MRRF, MTERF4, NELFA, PIGO, PPHLN1, PPIL3, RDH13, RPP38, SH3YL1, SLC3A2, SUGT1, TIMP2, TPK1, TRAPPC2, TRIM14, ZMYM1, ZNF195, ZNF23, ZNF33A

Column: 1471-2156-8-78-S2.xls-human_LOD-gene_symbol
Genes (17): ADGRG1, DPP9, DYNLRB1, DZIP1, HAUS2, ITGB3BP, MRM2, MSMB, NDUFA7, NIPSNAP1, PIGO, RMI1, SELENOT, SNU13, ST6GALNAC6, TRIM14, YY1AP1
